Source: Rummagene, which extracts columns of genes from supplementary tables. Genes are given as human symbols even where the study used another organism, and not in the table's order.

Genes (146): AADAT AASDHPPT ABHD5 ADAMTS16 ADAMTSL1 ADGRL2 AGPAT5 ANAPC4 ARL1 ASB17 ASPH ATP8A1 BANK1 BCL2 BTD CA10 CAMK2D CARD8 CBFA2T2 CBLB CBLN2 CCDC178 CCT2 CDH13 CHKA CLDN1 CNTN4 COL24A1 COL4A6 COX7C CSTF2 CTNNA3 CTSO CYLC1 CYYR1 DAOA DCK DDAH1 DDX3X DPPA2 EFHB ENC1 ENPP2 EPHA4 EPSTI1 FBN1 FDX1 FGF13 FREM2 GLIS3 GNAI1 GRAMD2B GUCY1A2 HNRNPA3 HTR1A IDI2 IL12A IL38 KCNA6 KHDRBS3 LCP1 LPP LRRC3B LRTM2 LTBP1 LYPD4 LYRM7 MAGEA12 MAGEC3 MAT2B MBNL2 MDGA2 METTL4 MEX3C MOCOS MOCS1 MRGBP MRPS30 MYH14 NALCN NCAM2 NDN NEDD1 NOC3L NPVF NRXN1 NRXN3 OR51E2 P2RY13 PARD3 PCDH20 PCDH7 PDGFC PENK PGRMC1 PITRM1 PLA2G4A PNLIPRP3 POM121 PRKG1 PTPN14 PTPRJ PTPRT QKI QRFPR QSOX2 RAB28 RAB31 RABGAP1L RGL1 RPS28 RTTN RYR2 SACK1H SCARB2 SCYL3 SDCBP2 SETD4 SI SLC39A8 SLC8A1 SLC9A9 SLCO4C1 SORBS2 SORCS1 SPAG16 STEAP4 TBXAS1 TECTB TFAP2D TLE4 TNC TREML4 TRIM40 TSPYL5 TTC21B TUSC3 TYRP1 UBE3D UGGT2 UTRN VEGFC VTI1A WIF1 XYLT1 ZNF519
Column: 41598_2019_39796_MOESM1_ESM.docx-1-Table_S2_Parkinson_s_dataset_top_scoring_variants_1
Caption: AUC scores of 0.999 and 0.996 for GSE8055 and GSE8054 respectively (see Supplementary Fig. **S1**)  Supplementary information

Paper: PMC6397233
